Gene lists read by software from the paper's tables and supplementary files (Rummagene). Names were converted to human gene symbols, whatever the organism studied; row order is not kept.

Genes (278): ANK2, SGPP2, DPYSL3, F2RL1, KRT8, CPE, SFRP2, SERPINF1, DHCR24, CHRDL1, FILIP1, NAP1L3, SORBS1, STIL, TAGLN, BARX1, KIF14, PPP1R14A, IL33, MELK, TTK, ECT2, KIF11, INMT, DTL, CYP1B1, IGF1, KCNMB1, RERG, NEXN, MYH11, PDE7B, CYBRD1, CEACAM7, HSPB8, CEACAM5, C1QTNF7, RNF150, BNC2, CCNE2, SPON1, FLRT2, MAGEA6, NCAPG, CDO1, ABCA8, COLEC12, CXCL1, MYLK, DCN, GRB7, S100P, C7, EML1, COL14A1, CENPE, PDLIM3, GHR, TOP2A, OIP5, LCN2, SVEP1, PGM5, FBLN5, TMEM100, LMOD1, DPT, CAV1, JAM2, PSAT1, CCL20, MAGEA3, MMP12, HSPB7, FLNC, RUNX1T1, PRUNE2, CENPA, EXO1, CDC6, LMO3, VIP, JAM3, CXCL5, TNS1, MUC13, ANLN, SLC27A2, FMO2, COX7A1, NEK2, OGN, CASQ2, KIF15, CKS2, UBE2T, KIF20A, HJURP, HMMR, NDN, NRXN3, MFAP4, SPC25, DEPDC1B, SLC2A1, CDCA5, CEP55, MAD2L1, PLN, PLAC9, NR2F1, SFRP4, PRELP, SRPX, NUSAP1, EFEMP1, HSPB6, TPX2, FOXM1, CPXM2, AOC3, CENPF, TACR2, CCNB2, FCER1A, BUB1, FERMT2, CDCA8, TCEAL7, STON1, IGF2BP3, PDZK1IP1, MYL9, PLS1, FHL1, CDC20, ACTG2, E2F8, TMEM47, ANGPTL1, CNN1, SLC6A14, MPDZ, MAP1B, SLIT2, PTGDS, PLEK2, MFAP5, FXYD6, NUF2, GPRC5A, MSRB3, CDKN3, MCM2, SMTN, SSPN, SERPINB5, PTTG1, PDZRN4, SPARCL1, CCNA2, CXCL12, ASPM, SFRP1, SMPX, MAMDC2, KIF23, SMOC2, RCAN2, OMD, E2F7, TRIB3, MN1, SETBP1, PCSK9, FEZ1, MEOX2, EMILIN1, KIF4A, CHRDL2, AURKA, GYPC, ATAD2, KCNMA1, KIF2C, FNBP1, UBE2C, PI3, DHCR7, FABP4, SQLE, DEPDC1, TPM2, GCNT3, MYO5B, SFN, PBK, TRIP13, MCM10, THBS4, PDE1A, TNC, BIRC5, BCHE, ABI3BP, BOC, AGTR1, CGN, CCNB1, DACT3, SPAG5, RBPMS2, TGFB1I1, CILP, FANCI, GREM2, CCDC80, RRM2, RGMA, SLPI, ZWINT, ATP1A2, CCL19, SACK1H, ADH1B, PRSS3, MMP3, CALD1, C1R, DES, CDCA3, KRT19, COL8A1, FBLN1, PRICKLE2, GREM1, ACTA2, DDR2, GAS1, TCEAL2, PODN, C14orf132, MGP, BUB1B, MKI67, ISL1, REEP1, HK2, CAP2, KIF18A, RBMS3, CCNE1, RSPO3, MAL2, FRZB, SCD, GGH, CLIP3, CDH1, DCLK1, AURKB, PRC1, ASB5, RHPN2, CRYAB, S100A14, SCRG1, KLF5, CENPN, PTGIS, CDCA2, RAD51AP1, PPP1R3C, LIMS2, SYNPO2, SPOCK1, CCL21, APOD
Column: Data_Sheet_2.xlsx-S2-Table-S2_Prognostic_analysis_of_278_DEGs_using_a_univariate_Cox_regression_model
Caption: independent validation cohorts. The baseline information of all eligible GC datasets was summarized in **Supplementary Table S1**  Click here for additional data file

Genes (138): CAP2, EML1, CHRDL2, CHRDL1, OMD, CNN1, PDE1A, CLIP3, NDN, KCNMB1, GREM1, SCRG1, APOD, IL33, OGN, PRELP, CDCA2, TGFB1I1, BARX1, SFRP4, SSPN, HSPB8, COLEC12, FLRT2, TCEAL7, RBMS3, CILP, SMOC2, GAS1, SRPX, FEZ1, CYBRD1, DPYSL3, MYL9, LIMS2, MYLK, RSPO3, MAMDC2, FLNC, STON1, SMTN, MPDZ, MYH11, CPXM2, EMILIN1, PODN, COL8A1, NR2F1, TNS1, BNC2, SORBS1, PDE7B, MEOX2, MAP1B, FILIP1, CALD1, DDR2, C1R, C1QTNF7, TPM2, BOC, LMOD1, PRICKLE2, SVEP1, PDLIM3, FBLN5, RBPMS2, PPP1R14A, PBK, MFAP5, SYNPO2, TACR2, COX7A1, INMT, SPON1, ABCA8, SERPINF1, MFAP4, THBS4, CYP1B1, CAV1, PLN, SPOCK1, CDO1, FHL1, C7, NRXN3, NEXN, EFEMP1, ACTG2, SPARCL1, FBLN1, DCLK1, PPP1R3C, RNF150, MSRB3, CPE, CCDC80, RGMA, DACT3, CRYAB, VIP, SFRP1, GHR, PDZRN4, FRZB, NAP1L3, BCHE, MGP, RUNX1T1, DES, CASQ2, SMPX, LMO3, REEP1, DCN, PGM5, HSPB6, SFRP2, JAM3, C14orf132, FERMT2, KCNMA1, ASB5, AGTR1, SLIT2, ACTA2, FXYD6, TAGLN, FMO2, TMEM47, MN1, TNC, SLC2A1, TCEAL2, HSPB7, SLC27A2, RERG
Column: Data_Sheet_2.xlsx-S3-Table-S3_Principal_component_analysis_PCA_algorithms_of_138_genes_was_constructed_the_ferroptosis_score
Caption: independent validation cohorts. The baseline information of all eligible GC datasets was summarized in **Supplementary Table S1**  Click here for additional data file

Paper: PMC8716917
